Paper: PMC8958903
Gene lists read by software from the paper's tables and supplementary files (Rummagene). Names were converted to human gene symbols, whatever the organism studied; row order is not kept.

Column: v1.xml-TABLE_1-Gene
Genes (14): DIO2, MT-ND2, UCP2, GPAT3, GCK, CMKLR2, CD36, DGAT2, DLK1, UCP1, CMKLR1, PDK4, PCK2, GPAM
